Paper: PMC8515058
Gene lists read by software from the paper's tables and supplementary files (Rummagene). Names were converted to human gene symbols, whatever the organism studied; row order is not kept.

Column: Table_1.xlsx-Table_S1-Table_S1_-_Custom_NGS_gene_panel; Table_1.xlsx-Table_S2-Unnamed_3
Caption: previously described as frequently mutated in OC in the literature and COSMIC database ( **Table S1**)  Click here for additional data file
Genes (27): ARID1A, ATM, ATR, BRAF, BRCA1, BRCA2, BRIP1, CDK12, CDKN2A, CHEK2, CTNNB1, EGFR, ERBB2, KRAS, MLH1, MSH2, MSH6, NRAS, PALB2, PIK3CA, PMS2, PPP2R1A, PTEN, RAD51C, RAD51D, RB1, TP53
